Paper: PMC6514540
Source: Rummagene, which extracts columns of genes from supplementary tables. Genes are given as human symbols even where the study used another organism, and not in the table's order.

Column: main.nxml--Gene_name
Genes (7): PDK1, LDHA, B2M, HK2, BNIP3, HPRT1, SLC2A1
